Paper: PMC6638825
Source: Rummagene, which extracts columns of genes from supplementary tables. Genes are given as human symbols even where the study used another organism, and not in the table's order.

Column: pone.0218444.s002.xlsx-S1_Table-Unnamed_1
Caption: expressed (DE) between 78 patients at diagnosis compared to 12 months of nilotinib treatment (**S1 Table**)  Results of the differential expression analysis on 78 CML patients at diagnosis vs. 12 months of treatment with nilotinib.(XLSX)  Click here for additional data file
Genes (1374): ABCC4 ABCC5 ABCD3 ABCE1 ABCF1 ABHD2 ABHD3 ABRAXAS2 ACAA2 ACACA ACAP2 ACBD3 ACLY ACSL3 ACSM3 ACTR3 ACTR3B ADAM9 ADAMTS12 ADAMTS3 ADAMTSL5 ADARB1 ADARB2 ADAT2 ADGRA3 AFG2A AFM AGAP4 AGAP9 AGFG1 AGL AGPAT4 AGPAT5 AGTR1 AHCTF1 AHI1 AIDA AKIRIN2 ALDH1A1 ALG6 ANAPC1 ANAPC4 ANAPC7 ANGPT2 ANGPTL2 ANK1 ANKHD1 ANKRD13C ANKRD17 ANKRD27 ANKRD36 ANKRD36B ANKRD36C ANKRD6 ANLN ANXA7 AP2B1 AP3S2 AP4B1 AP4E1 APOB APOC1 AREG AREL1 ARF4 ARFIP1 ARG1 ARGLU1 ARHGAP10 ARHGAP11A ARHGAP11B ARHGAP19 ARHGEF12 ARL5A ARL5B ARL6IP6 ARMC1 ARMC8 ARPC5 ARTN ASAP1 ASPA ASPM ATAD2 ATAD5 ATF7IP ATG16L1 ATG2B ATM ATP13A3 ATP1B3 ATP5PO ATP7A ATP7B ATXN1 AUNIP AWAT2 AZIN1 B3GNT2 BACE1 BAG4 BAHCC1 BARX2 BAZ1A BAZ1B BBS2 BCAP29 BCAS2 BCAS4 BCL9L BCLAF1 BDKRB1 BEX2 BHLHA15 BIRC6 BLM BLNK BLZF1 BMP2K BMS1 BNIP2 BOLA2 BRD2 BRIP1 BRMS1L BTBD17 BTBD7 BTK BUB1 BUB3 BZW2 C18orf54 C2CD3 C2CD4B C3orf80 C4B C8orf58 C8orf88 C9orf152 CAB39 CALU CALY CAMK2G CAMTA1 CAPRIN1 CAPRIN2 CAPZA1 CAPZA2 CASK CASP10 CAST CBLC CBLL1 CBR4 CCDC141 CCDC18 CCDC190 CCDC24 CCDC34 CCDC6 CCL19 CCNA2 CCNB1 CCNG1 CCNT2 CCT5 CD33 CD36 CD38 CD46 CD47 CD74 CDC27 CDC5L CDC6 CDH1 CDIN1 CDK12 CDK13 CDK18 CDK7 CDK8 CDKN3 CEACAM4 CEBPZ CELF1 CEND1 CENPE CENPF CENPI CENPK CENPU CENPVL1 CENPVL2 CEP152 CEP192 CEP295 CFAP57 CFH CFHR1 CGB1 CGB5 CGB8 CHAT CHCHD3 CHD7 CHD8 CHPT1 CHRDL1 CHRM1 CHRM4 CHUK CIMAP1B CIP2A CISD2 CKS1B CLASP2 CLDN23 CLIP3 CLMB CLSPN CLTC CMAS CNN2 CNOT1 CNOT11 COA1 COG5 COL6A2 COL8A2 COP1 COPA COPB1 COPB2 COPS2 COX18 COXFA4L2 CPB1 CPQ CPSF2 CR1 CR1L CRHR2 CRLS1 CRPPA CRY1 CSE1L CSNK1A1 CSNK2A1 CSNK2A3 CSPP1 CSRNP1 CST2 CTAGE6 CTSL CUL3 CXCL8 CYP7B1 DAAM1 DBF4 DCAF1 DCAF13 DCAF17 DCAF6 DCAF8L2 DCP2 DCTN4 DCTN5 DCUN1D5 DDB1 DDI2 DDX1 DDX10 DDX11 DDX20 DDX21 DDX23 DDX42 DDX50 DEFA1B DEFB135 DENND10 DENND4A DENND6A DHODH DHX15 DHX35 DHX36 DHX40 DHX9 DIAPH1 DIAPH3 DIPK2A DKC1 DLAT DLD DLGAP5 DLST DMRT1 DMRTB1 DMTF1 DNA2 DNAAF10 DNAJB2 DNAJC6 DNAJC9 DNM1L DNTT DPP10 DPY19L1 DRD4 DTL DTWD2 DUSP1 DUSP12 DUSP3 DYNC1I2 DYNC1LI2 DYNC2H1 DYRK1A EAPP EBAG9 EBF4 EBI3 ECD ECPAS EDDM3A EED EEF1AKMT2 EFCAB9 EFNA2 EGR3 EIF2AK1 EIF2AK2 EIF2S1 EIF3A EIF3J EIF4E EIF5B ELL2 ELOVL5 ELOVL6 ELOVL7 ELP1 ELP3 EML4 EMP1 ENAH ENPP3 EPB41 EPB41L2 EPB41L5 EPCAM EPRS1 EPS15 EPSTI1 ERI2 ERO1A ESCO1 ESF1 ETF1 ETNK1 EVI5 EVX1 EVX2 EWSR1 EXOC5 EXOC6 EYA2 FABP1 FABP12 FAF1 FAM114A2 FAM133B FAM241A FAM76B FAM8A1 FAM90A1 FAM90A7 FANCD2 FAR1 FARSB FASTKD1 FASTKD2 FBXO7 FBXO9 FCER1A FCF1 FFAR4 FGF13 FGF8 FGFR3 FLT3 FMR1 FNBP4 FOCAD FOXD4L6 FOXN4 FREM1 FRG1 FRRS1 FSBP FSD1L FTSJ3 FUBP1 FUS FUT8 FXYD5 FYB1 G3BP1 GAB1 GALC GALNT1 GAN GAR1 GAS2 GCLC GDPD1 GFPT1 GK GK5 GLI4 GLRX2 GLRX3 GMCL1 GMPR GMPS GNL3 GNS GOLGA6L10 GOLGA6L9 GOLGA8A GOLGA8B GOSR1 GPATCH8 GPR146 GPR155 GPR17 GPR20 GPRIN1 GPX6 GRID2IP GRPEL2 GSPT1 GSR GTF2A2 GTF2F2 GTF2H1 GTF2H3 GTF2I GTPBP4 GUF1 GXYLT1 GYPA HACD3 HAPLN2 HAT1 HAUS6 HBB HBD HBS1L HCN2 HDAC2 HDC HEATR1 HECTD1 HELLS HELZ HERC2 HERC4 HHLA1 HIPK2 HIVEP3 HK1 HLA-F HLF HLTF HMGB3 HMGCR HMGN2 HMGN3 HMOX2 HNRNPA1 HNRNPA1L2 HNRNPA3 HNRNPAB HNRNPC HNRNPH3 HNRNPK HNRNPLL HNRNPR HOOK1 HOXC5 HP1BP3 HPGDS HRG HSD17B4 HSDL2 HSF2 HSPA4 HSPA4L HSPB6 HSPH1 HTR3A HUWE1 IARS1 IARS2 IBTK ID2 IDE IGLL1 IGSF9B IL1B IL22RA1 IL7 IMPACT INCA1 INO80 INSL3 INTS13 INTS2 INTS7 IPO11 IPO7 IPO8 IQGAP1 IREB2 IRF5 IRF8 IRX1 ITGA2B ITGAV ITGB1 ITM2A ITPR2 JAK2 JUNB KCNA1 KCNA3 KCNC3 KCNMB3 KDM1A KDM3B KIAA0586 KIDINS220 KIF11 KIF13A KIF14 KIF18A KIF20B KIF23 KIF5B KIFAP3 KLF10 KLF15 KLHL28 KLHL8 KLK14 KLRG1 KMT2C KPNA1 KPNA2 KPNA3 KPNA6 KPNB1 KRTAP10-1 KRTAP2-1 KRTAP2-2 KRTAP2-3 KRTAP3-1 KRTAP4-4 KRTAP4-5 KRTAP4-9 KRTAP5-10 KTN1 KYNU L2HGDH LARP4 LARS1 LBR LDB1 LDHAL6B LEMD3 LGALS7 LGALS7B LGMN LHX1 LHX9 LILRA4 LILRB5 LIME1 LIN54 LKAAEAR1 LMBR1 LMOD2 LNX2 LOC389831 LPCAT3 LRPPRC LRRC26 LRRC40 LRRN4CL LSM14A LTB LUC7L3 LYRM7 LYRM9 MACO1 MAD2L1 MADCAM1 MAFA MAGED4 MAGEE1 MAGOHB MAN2A1 MANEAL MAP1LC3A MAP2K1 MAP3K7 MAP4K4 MAP4K5 MAPK8IP2 MARCHF6 MARCKS MARK3 MASP2 MBD2 MBOAT2 MCCC2 MCM3 MCM6 MCM8 MCMBP MCOLN3 MCPH1 MCUR1 MDK MDM2 MDN1 MED1 MED13 MED4 MEMO1 METAP1 METAP2 METTL17 METTL4 METTL8 MINDY3 MIPEP MIS18A MLLT10 MMS22L MMUT MNS1 MOB1B MON2 MPC2 MPEG1 MPG MPO MPP7 MRC1 MRE11 MRPL19 MRPL3 MRPL30 MRPL32 MRPL42 MRPL47 MRPS10 MRPS35 MRPS9 MS4A13 MSH2 MTCH2 MTFR2 MTHFD1 MTHFD2 MTPAP MTR MTREX MTSS1 MTX2 MUC4 MYH10 MYL12A MYLK MYOD1 MYSM1 NAA15 NAA35 NAA50 NADK2 NAE1 NAP1L4 NASP NBAS NCAPD3 NCAPG NCAPG2 NCBP1 NCCRP1 NCF4 NCK1 NCOR1 NDC1 NDC80 NDFIP1 NDFIP2 NDUFAF2 NDUFAF5 NDUFS1 NEDD1 NEDD4L NEK2 NEMP1 NET1 NEUROG1 NFE2 NFIA NFXL1 NFYB NGB NKRF NKX1-2 NKX2-2 NKX6-2 NMD3 NME7 NNT NOL10 NOL3 NOMO1 NOMO2 NOMO3 NOP58 NPDC1 NPIPA1 NPIPB11 NPPC NPY NR1H4 NSD3 NSF NSUN2 NSUN6 NT5C3A NUDC NUDT21 NUF2 NUFIP1 NUP107 NUP153 NUP155 NUP188 NUP205 NUP214 NUP37 NUP58 NUP93 NUP98 NUS1 OAS2 ODC1 ODR4 OPA1 OR10A6 OR10D3 OR10Z1 OR11H4 OR1G1 OR2J2 OR2T34 OR51A7 OR7G1 OR8J3 ORC2 ORC4 ORC5 OSBPL1A OSBPL8 OTUD6B OXNAD1 OXR1 OXSR1 OXT P2RY1 PA2G4 PABIR2 PAICS PAK2 PAK4 PANK2 PAPOLA PAQR3 PARPBP PATL1 PAX2 PAX8 PAXBP1 PBX3 PCDHB11 PCDHB8 PCLAF PCMT1 PCNP PCNX4 PCP4L1 PCSK1N PDCD10 PDCD4 PDCD6IP PDE4B PDE4D PDK3 PDLIM4 PDS5A PDS5B PDXDC1 PDZD8 PGBD5 PGGT1B PHC3 PHF6 PHGR1 PHIP PHLDA3 PHOX2B PIANP PICALM PIEZO2 PIGN PIK3CA PIK3R4 PIP5K1B PKN2 PLAA PLAAT1 PLEKHA3 PLEKHA8 PLEKHF2 PLEKHH3 PLK4 PLXNC1 PMCH PMP22 PMS2 PNN POLA1 POLQ POLR2B POLR3G POU6F1 PPAT PPID PPIG PPIL4 PPM1A PPM1B PPM1G PPME1 PPP1R12A PPP1R14D PPP1R18 PPP1R1A PPP1R42 PPP2CA PPP3CA PPP3R1 PPP3R2 PPP4R2 PPP4R3B PPP6C PPWD1 PRAMEF17 PRB1 PRB4 PRC1 PRG2 PRKAR1A PRKAR2B PRKCI PRKDC PRMT9 PRNP PRP4K PRPF38B PRPF40A PRR11 PRRC1 PRRT1 PRRT4 PRY PSAP PSMA3 PSMC6 PSMD1 PSMD12 PSMD14 PSME4 PSMG1 PSTPIP2 PTBP2 PTBP3 PTCD3 PTGDS PTGER3 PTH2R PTP4A2 PTPN11 PTPN12 PTPN13 PTPRS PUM3 PVR QPCT QTRT2 RAB10 RAB11A RAB18 RAB21 RAB27B RAB2B RAB31 RAB3GAP2 RAB6A RABGGTB RAD50 RAD51AP1 RAD54B RAF1 RALGAPB RAMAC RAMP2 RANBP17 RANBP2 RANBP9 RAP1A RAP1B RAP2A RAPGEF2 RARS1 RASA2 RASD1 RBBP4 RBBP6 RBM15 RBM25 RBMXL3 RBPJ RCBTB1 RCL1 RCOR1 RCSD1 RELA REN REXO2 RFC3 RFT1 RFX7 RGPD1 RGPD3 RGPD4 RGPD6 RGS18 RGS3 RHAG RHBDL1 RIF1 RILPL2 RIOK1 RIOX2 RLF RMND5A RMP64 RNF168 RNF169 RNGTT RO60 ROCK2 ROM1 ROMO1 RORB RP2 RPAP3 RPF1 RPF2 RPL21 RPLP2 RPP25 RPS6KC1 RPSA RPSA2 RREB1 RRM1 RRN3 RRP15 RSL24D1 RTCA RTL8B RTN3 RTN4R RUMY1 RUMY2 RUMY3 RUMY4 RWDD4 RYR3 S1PR2 S1PR5 SAE1 SAFB SAMD15 SANBR SAR1A SARNP SASS6 SAXO5 SBNO1 SCAF4 SCAF8 SCN9A SCX SCYL2 SDCBP SEC11A SEC23IP SEC24A SEC24B SEC63 SELENOI SELL SEPTIN7 SERBP1 SERINC3 SERPINE2 SETBP1 SF3B3 SFPQ SGMS1 SGMS2 SGPP1 SH2D3C SH3BGRL SIRT1 SIX3 SKA2 SKIC3 SLC11A2 SLC12A6 SLC18B1 SLC20A2 SLC25A13 SLC25A34 SLC25A38 SLC25A46 SLC27A2 SLC30A7 SLC30A9 SLC31A1 SLC32A1 SLC33A1 SLC38A6 SLC40A1 SLC43A3 SLC4A4 SLC4A7 SLC5A3 SLC6A15 SLC71A1 SLC71A2 SLK SLMAP SLTM SMARCA5 SMARCC1 SMARCD3 SMC2 SMC3 SMC4 SMC5 SMC6 SMCHD1 SMG1 SMN1 SMN2 SMS SNRNP27 SNRPB2 SNRPC SNRPD1 SNX4 SNX5 SNX9 SORD SORT1 SOS1 SP6 SPANXN1 SPAST SPATA31D4 SPATS2 SPC25 SPINDOC SPINK2 SPMAP2L SPRED3 SPTA1 SQLE SRP54 SRPK1 SRRM1 SRRM2 SRRM4 SRSF10 SRSF11 SSB SSTR4 SSX2IP ST8SIA6 STAM STAP1 STH STK4 STON2 STPG3 STRADB STRAP STRN STRN3 STT3A STXBP5 SUCLA2 SUGT1 SUMO1 SUPT16H SUPT20H SUPT5H SUPV3L1 SUSD1 SUSD5 SUZ12 SVIP SYCE1L SYNCRIP TAF15 TAF2 TAF4B TAF5 TAMM41 TANGO6 TBC1D4 TBK1 TBPL1 TCEA1 TCERG1 TCP1 TDG TEK TENT5D TESK1 TEX10 TFRC THADA THAP12 THOC2 THOC3 THUMPD2 TIAL1 TICRR TIFAB TIGD3 TIGD4 TIMELESS TIMM17A TIPIN TM7SF3 TM9SF2 TM9SF3 TMA16 TMA7 TMEM126B TMEM131L TMEM150B TMEM158 TMEM161B TMEM167A TMEM184B TMEM204 TMEM221 TMEM245 TMEM33 TMEM50B TMEM64 TMEM87A TMEM87B TMEM8B TMPO TMX1 TMX2 TMX3 TNF TNFAIP2 TNFAIP6 TNIK TNPO1 TNPO3 TNS2 TOMM20 TOP2A TOPBP1 TOR1AIP2 TP53BP2 TPM1 TPR TPX2 TRA2A TRAK2 TRAPPC6B TRAPPC8 TRIM23 TRIM33 TRIM37 TRIP12 TRIT1 TRMT5 TRPM7 TRUB1 TSEN15 TSLIG3A TSR1 TSSK3 TTC13 TTC27 TTC9B TTK TTL TUBA1A TUNAR TVP23B TVP23C TVP23C-CDRT4 TXNL1 TYMS TYW5 U2SURP UACA UAP1 UBA2 UBA3 UBA5 UBA6 UBAP1 UBAP2 UBAP2L UBE2J1 UBE2L3 UBE2Q2 UBE4A UBR2 UBR3 UBR4 UBR5 UBR7 UBXN2B UBXN8 UCHL3 UCHL5 UCN2 UFM1 UGCG UGGT1 UHMK1 ULK2 UQCC6 URB1 URI1 UROD USP12 USP14 USP15 USP16 USP17L10 USP17L4 USP24 USP25 USP32 USP33 USP34 USP39 USP47 USP48 USP7 USP9X UTP15 UTP18 UTP20 VAMP5 VAPA VDAC2 VIRMA VPS13A VPS26A VPS39 VPS50 VRK1 VTA1 VWDE WASHC2C WBP11 WDHD1 WDR1 WDR12 WDR26 WDR3 WDR35 WDR36 WDR43 WDR59 WDR7 WDR75 WDR77 WDR82 WEE1 WHR1 WNT4 WNT9B WRN WSB1 XPO6 XPOT YES1 YLPM1 YME1L1 YTHDC2 YWHAE YWHAZ ZC3H12A ZC3H13 ZC3H8 ZDHHC12 ZDHHC13 ZDHHC20 ZFAND2A ZFC3H1 ZIC2 ZMAT3 ZMPSTE24 ZMYM2 ZNF207 ZNF234 ZNF273 ZNF283 ZNF326 ZNF358 ZNF445 ZNF485 ZNF524 ZNF562 ZNF695 ZNF717 ZNF721 ZNF799 ZNF805 ZNF90 ZNG1A ZNG1E ZNHIT6 ZRANB1 ZSCAN1 ZW10 ZWILCH ZZZ3
